Paper: PMC8763978
Source: Rummagene, which extracts columns of genes from supplementary tables. Genes are given as human symbols even where the study used another organism, and not in the table's order.

Column: Table8.xlsx-Table_S8-Table_S8_Statistical_significanses_of_each_phosphorylation_related_genes_under_different_comparision_related_to_Figure_4A_4B
Caption: Click here for additional data file
Genes (9): DTYMK, ITGB1BP1, MARCKSL1, POLR2G, POLR2L, PRC1, EZH2, PPP2R1A, AURKA

Column: Table4.xlsx-Table_S4-Table_S4_Top_500_overall_survival_related_genes
Caption: Click here for additional data file
Genes (423): RARS1, DDX56, XPO5, RNF24, ZNF133, SLC22A1, CDKN2C, RAB35, CFAP96, BCL10, MRTO4, MCM10, ST6GALNAC4, MRPL36, PRR13, CHEK1, HILPDA, EIF2S2, TMEM14C, ADAM12, ACYP1, PPM1G, CSTF2, BRK1, CFHR3, SSR3, RAMP3, PPIH, NKX3-2, CDC45, DLGAP4, COA4, NUF2, RTL8A, SLC29A3, MTARC2, LCAT, GPSM2, ZNF576, NUP155, SRSF2, THAP3, UCK2, KPNA2, BAMBI, SH3GLB1, LSM5, DLGAP5, PGBD1, MPV17, DTYMK, CDC25C, TTLL4, GNG5, SNRPB2, SPINDOC, JPT1, UPF3B, UBXN2A, B4GALT5, TARDBP, MBOAT7, CBX3, UBAP2L, PTDSS2, RAB5IF, GRIN2D, TTYH3, B4GALT2, KIF2C, ESCO2, AMD1, ADRA2B, MCM8, N4BP3, USP39, CEP55, ATP6V0D2, ENO1, FANCL, TOP2B, ZBTB40, RNFT2, BBS7, CRNKL1, MED8, STEAP1B, RDM1, ZNF516, RAN, YIF1B, CAPG, DDOST, BIRC5, PTTG1, NUP37, HMGA1, FAM50A, FTSJ1, REXO4, DNASE1L3, INPP5F, MRPS15, PET117, TAF11, MYL6B, SFPQ, SLC11A1, SOCS2, C8B, PDSS1, SCML2, UBE2S, LRRC42, PSMD1, NCBP2, CCDC137, SAMD13, RGS20, AUNIP, APRT, RBFA, SMOX, SRL, ACOT7, PSMD13, AHSA1, ELOVL1, ERP29, CHCHD2, RRP8, VPS72, TOMM34, TBX19, PARD3, YBX1, SLC39A10, APLP2, TCF21, LPCAT1, ACOT8, VPS37C, TICRR, CELSR3, RNF145, B3GAT3, NAP1L4, FKBP4, PPP1R14B, FBXO5, MMD, MIX23, CDCA5, OIP5, CDC20, UQCC3, FFAR3, HAUS6, WDHD1, IMPDH1, SNRPE, ZNF789, SUPT3H, POLR2G, EZH2, IER3, UBE2E1, BTNL9, MKLN1, ATIC, RAB42, VPS45, ARF4, CCNB1, NUP85, CENPI, CDK1, PPHLN1, PLOD2, COPRS, POLR3D, TUBG1, NEU1, CCDC134, DNAJB2, MTMR2, SNX7, METTL1, RCL1, CIMAP3, SGO2, ANKRD24, SLC1A5, GYS2, NOP58, ZC2HC1A, SNRPD1, CLEC3B, MMP1, RANBP1, AURKA, RAB24, ADISSP, RPIA, TMEM115, NEK2, CCL14, CEBPZ, E2F8, PHC2, ARMC7, KIFC1, KDELR1, SMS, MRPL35, CHORDC1, SRSF9, EIF5B, MCM3, DYNLL1, PES1, ILKAP, MRPL11, GPATCH4, TRPC4AP, AGPS, E2F5, ISY1, KIF11, E2F2, TIMM23, CCDC167, BRD8, FBXO30, UQCRH, EHMT2, LLPH, CDCA8, HEATR5A, CEBPZOS, DENND5A, SHLD1, NABP2, TMEM147, AP5Z1, SRD5A3, G6PD, NUP205, ZNF239, ENTREP3, STK39, NEIL3, TMEM185B, XRCC3, UPB1, TTLL1, TMEM234, SUPT5H, LYSET, NDC1, ARMC10, KRABD3, ARHGAP39, ITGB1BP1, SMG5, CENPQ, HCFC1, PRDX1, MTCH1, MITD1, HDAC2, CD58, MARCKSL1, PRPF39, TARS1, SEC61A1, MAPKAPK5, UBLCP1, ANXA10, PRAF2, MAMSTR, ETV5, VOPP1, SPC25, CENPM, ACKR1, HSF2, SLC16A3, SLC9D1, CYB5D2, METTL18, SNRPA, PRMT3, CNTN6, RNF8, CCT3, CLTA, CDT1, APIP, CLIC1, ZNF691, SEC61G, CCDC34, GNL2, ERCC1, TBL1XR1, MAPT, MED10, PAIP1, ERI3, NCDN, EIF4A3, TEDC2, DYNC1LI1, MMP10, GTF3C2, CBX1, DHX34, THAP2, ANAPC1, TXNL4A, DHDH, DYNC1H1, CHMP3, SLC30A6, GEMIN2, RTN3, WDR77, KTI12, CAD, ABCC5, RRP12, SEC14L2, GAPDH, COA8, MYPOP, CFHR4, MCM7, POLR2L, SGO1, HEXB, XCR1, MED19, TMEM237, EIF2B5, TP53RK, POLD1, PPIL1, NME6, WDR4, AGTRAP, EXO1, SLC16A11, CDCA2, SPP1, MSANTD3, PPP2R1A, TAF3, ADH4, ZNF408, FAIM, MRGBP, PRC1, ILF2, HOXD9, ZNF248, GNAI3, SF3A3, POLR3C, NAT9, EWSR1, PRR19, CBX2, ERGIC3, VPS26A, TMEM79, FAM24B, SAC3D1, CCT7, TM2D1, MUTYH, IFT20, ARHGEF39, RPLP2, RBM14, SKA3, TRIP13, CPS1, MYLK2, COMMD3, MKI67, ITM2A, DUSP12, SF3B4, NHERF1, ATP1B3, ABCF3, BRD9, CDC42EP2, RAD54L, METTL5, CCT4, TMED7-TICAM2, SLC52A2, H2AZ1, TMEM106C, LMAN2L, ZFPL1, DDX11, FHL3, CMSS1, LARS1, HM13, RPUSD3, PIGU, LRRC41, TUBA1C, SLC41A3, GP6, ERCC6L, CES3, UBE2D2, ADAMTS5

Column: Table9.xlsx-Table_S9-Table_S9_Correlation_scores_of_significant_correlated_genes_of_the_9_genes_related_to_Figure_5A; Table10.XLSX-Table_S9-Table_S10_Correlation_scores_of_significant_correlated_genes_of_the_9_genes_Related_to_Figure_4A
Caption: Click here for additional data file
Genes (8): PRC1, EZH2, PPP2R1A, POLR2G, MARCKSL1, AURKA, POLR2L, DTYMK

Column: Table9.xlsx-Table_S9-Unnamed_1; Table10.XLSX-Table_S9-Unnamed_1
Caption: Click here for additional data file
Genes (112): NEK2, RAD51AP1, PSMD7, GTSE1, TPX2, RUVBL1, NUDT5, ILF2, CENPN, DRG1, SMARCA4, BEX1, DNMT1, MRPL9, PGP, RFC3, MZT1, GCSH, CRTAP, BIN1, ANP32E, STOML2, RHNO1, RALY, ORC6, FEN1, IMP3, LMNB1, THAP11, SNRPE, CCNB2, NUF2, XRCC5, NUSAP1, ANP32B, BUB3, SMARCB1, DEPDC1B, PHF5A, LSM2, RAD21, TOPBP1, SACK1D, CCT3, GINS1, GLRX5, CDCA4, PCNA, CDK1, TUBB, VRK1, SKIC8, PCLAF, FBLN1, MCM3, TOMM22, PHB2, LDHB, DNAJC9, PSIP1, TIMM23, CCT8, AURKB, SEC11A, SGO2, ADSL, DUT, PRAME, CDT1, GGCT, CCT7, KIFC1, CDCA3, MIS18A, AHCY, RANBP1, SNRPB, HELLS, RTCB, UBE2T, SAMM50, ATIC, GINS2, NDN, MYBL2, RFC2, C9orf40, FOXM1, HMGA1, ODC1, TCP1, H2AZ2, DEK, APMAP, MCM5, SKA2, UNG, ATXN10, TOP2A, UBE2C, TRIP13, PPIL1, BAMBI, HNRNPA3, H2AX, CDC6, CLN6, CDCA7, CRABP1, KNSTRN, MRPS26, MTCH1

Column: Table5.xlsx-Table_S5-Table_S5_Significance_of_the_20_phosphorylation_related_genes_related_to_Figure_2B_2C_S1A
Caption: Click here for additional data file
Genes (20): CCNB1, EZH2, CHEK1, STK39, PRC1, POLR2L, UCK2, CDC25C, ADRA2B, PPP2R1A, DTYMK, ITGB1BP1, SLC11A1, NEK2, BAMBI, POLR2G, AURKA, MARCKSL1, CDK1, CDKN2C

Column: Table2.xlsx-Up-related_genes-Table_S2_List_of_signature_genes_expressed_in_HCC
Caption: Click here for additional data file
Genes (1316): HTATSF1, SPC25, TMEM209, HSPB1, OSGIN1, RAD21, GPC3, TMEM14C, ATP5MC2, MRPS16, MCRIP1, AIDA, SMOX, RHOA, UBE2M, STC1, CACYBP, CENPH, TAP1, SNF8, SFN, GGTA1, RUSC1, LGALS3, RPS21, BROX, NIPAL2, DERL1, SWAP70, NTAQ1, SNAPIN, TOMM7, CDK5, LIG1, PABPC1, ANKRD39, SPARCL1, SQLE, ENTREP3, RPL19, CD320, PSMB5, CCNB1, CDKN2C, CCT6A, TEDC2, CAPRIN1, ACP6, H1-0, CDCA3, NSL1, EZH2, ADAM15, PFDN2, RBM42, S100A4, ATP1A1, CEP131, RPL36A, ISG15, CHCHD3, SRP9, DNPH1, GOLPH3L, CDT1, EIF3D, RPL12, PPIA, SLC25A6, SH3BGRL3, DDAH2, NAXE, CRYBG2, TMEM106C, NDUFAF2, ZCRB1, MKI67, SCNM1, ADISSP, CASK, FBLN1, PUF60, THEM6, PRAP1, RPL23A, CD24, PLP2, EMCN, SLC35B2, GTF2IRD1, RRM2, RAP2A, RPP40, HAX1, RPL4, SNRPB2, SPSB2, RIPK2, DDOST, PES1, SPP1, HMGN2, THBS4, PARP1, PSEN2, CLN3, LASP1, ITGB3BP, PET100, NDUFC2, YWHAZ, PTGFRN, PTTG1, PYGO2, ZNF706, PKMYT1, HLA-DQB1, HLA-DRA, HLA-DQA2, STT3A, SLC35F6, TMEM50A, EXOSC4, CANX, CCT7, PBK, PPIC, BOP1, ADM2, PDAP1, RUVBL2, FBLN7, EIF3M, HRAS, SMARCE1, NUP37, PLAU, TDRKH, NFKBIL1, METTL5, DTNBP1, CNIH4, RPL23, PNMA6A, TRAPPC2B, HSPA4, SMO, EIF6, SRXN1, LCMT1, BSG, TOMM40, SPNS1, MYL6B, F5, PIGY, GMNN, NEDD8, VBP1, BOLA3, SPON2, ATP5MG, LAMP2, ATP5F1E, HKDC1, ANO10, EXO1, UFC1, VAT1, SERPIND1, RPL35A, CYC1, MRPS23, GPAA1, SRD5A3, ARPC1B, LYPLAL1, RPS7, PRKDC, POLR2L, NEK2, CCT5, TCF19, EFCAB11, PCNA, SND1, RAN, HFE, KIFC1, GEMIN6, RPL37A, COXFA4L3, PEG10, EFTUD2, TCEAL9, DHFR, ATIC, BPGM, ARPC3, ITGA6, NELFE, OLFML2B, HSP90AB1, FABP5, CENPL, FBL, HRCT1, TMEM164, DHRS7, RNASEH2A, FBXO32, C6orf89, STXBP6, RAB4A, FAM111B, CYTH2, PDIA6, TMED3, AKR1C2, UBE2Q1, SSR3, ALKBH2, TOMM6, GINS2, CAP2, SLC39A7, LYRM4, MCM2, PYCR1, CD151, STK39, COPZ1, CDC6, MACROH2A1, RRM1, NES, SNCG, UBE2T, PHLDA3, DRG1, PARVB, RNASET2, ZNF585A, PSME2, NPM3, NUDT1, SSR1, SHISA4, PDZD11, VARS1, ROMO1, POLR3C, BCAM, UHRF1, CD163L1, PSMD14, PDCD5, C1orf35, PSMC4, NTPCR, HTATIP2, GSN, HNRNPA1, CENPK, CENPA, RTRAF, TUBA1B, DSN1, MYBL2, TRNP1, MRPL55, FLAD1, ADSL, WDR76, RAD51C, PPP1R11, SNRPD3, LYZ, NUDT2, FLYWCH2, MIS18A, DUSP9, SLC12A5, TOMM22, ATP6AP1, C15orf40, HMMR, DPY30, ATP5PD, UGT2B11, RPN2, CENPW, RPL27A, IQGAP3, BZW2, ATOX1, CD74, IGSF8, ZP3, FTH1, ECSCR, RPP21, AKR1C1, CAPG, TRAPPC2L, SF3B4, RPS10, ASPM, EPRS1, ATP6V1C1, CLDN15, H2BC12L, TXN, SNRPD1, C1QA, COX6B1, FAU, MRPL13, SRC, AGPAT1, MAGED2, SEMA3G, HCST, COX8A, LGALS4, TNFRSF4, SPARC, CRNKL1, ELOVL2, PA2G4, RAMAC, FKBP11, HACD3, HDGFL2, BACC1, DCK, PSMC3, TEX264, ICAM2, HELLS, MARCKSL1, CYRIB, RPL14, DTNA, ANXA2, TRIM16, CHMP2A, PFDN4, HMGB2, SYNGR1, CCNE1, RPS27, BAX, RPS23, HLA-B, CKAP4, PODXL, ZNF28, OST4, RPS13, NABP2, CLN6, CDCA5, OLFML2A, ALG8, RAB11FIP4, SQSTM1, TATDN1, LRP11, NQO1, PDE6D, BIRC5, PLOD1, EEF1G, NCAPG2, GLMP, LRPAP1, AKR1B10, CKS2, EEF1D, MCM3, RMI2, TAX1BP1, MCAM, SERPINB1, SLC61A1, NPC2, LMAN2, TMEM132A, NEDD4L, COX7A2, BCAP31, BPNT1, TBC1D7, TAGLN2, CDCA8, CFL1, PPIB, PRPF6, TRIM28, CCT4, DAXX, RPSA, RPL31, PDIA3, NCAPG, DYNC1H1, GPSM1, RPL39, NOMO1, BUD23, COPG2, COL1A2, H2AJ, TZMP1, PRKCSH, TMED9, GGPS1, COX6C, TIMM17B, EMP1, GLUL, C8orf76, DYNLL1, SYNGR2, PBXIP1, RTN2, TMEM150B, ATP1B1, VIL1, ELOC, CYSTM1, MND1, ANLN, PHF19, SOX9, PDGFB, BTF3, MAB21L4, CNPY2, PPP2R1A, GPANK1, HLA-DQA1, DTL, SCAMP5, BUD31, DTYMK, ATP6V1H, PMF1, MRPL9, POC1A, ANXA13, FKBP9, ALDH1A1, BLOC1S1, YBEY, CPE, CENPM, RPL28, ALG1, MMP14, STAP2, MSH2, BBLN, TBCB, CDC20, RAC1, DRAP1, CAPN2, IK, RRP15, FXYD5, HGH1, TOR3A, LY96, SPCS1, LRRC1, RPL6, RBM8A, ATP5MC1, IFI27, ECT2, SPA17, UBL5, MPZL1, MTX1, LSM2, SEC11C, SOX18, TKT, PSPH, HLA-DMA, GPATCH4, CCL18, CDKN3, JMJD4, BOLA2B, COXFA4, LMNA, GLB1, GET3, EMC4, UGGT1, ATP1B3, ELOB, UFD1, COL1A1, ZMAT2, SPTSSA, POLR2J2, SLC25A39, MCM6, C1QTNF5, P4HA2, FAM50A, NDUFB9, S100A10, UCK2, SLC51B, B9D1, HLA-A, PPM1G, TSEN15, CKS1B, APLN, ARF3, LTB, PHB1, NDC80, RRS1, HMGA1, EPS8L3, TRMT112, TM4SF5, TOP2A, UGT1A10, ITGB1BP1, CADM1, NDUFA7, RHNO1, SNRPC, YIPF3, TP53BP2, ASPH, TUBG1, RPL8, MAF1, SLC43A2, LEF1, APOLD1, DAD1, SAE1, SAMM50, NDUFA8, KRTCAP2, TMEM183A, FN3K, NDUFS4, CHMP4B, ALYREF, NCAPH, IL32, ABCB6, UQCRB, TPM3, PRMT2IP, VPS33A, HLA-DPB1, BOLA1, TPP1, UBALD2, RACK1, NUTF2, ANXA11, RAMP2, SUB1, CTSD, CALM3, CKLF, GJA1, MRPL24, ACBD6, GLA, RGCC, RPL27, TMEM45B, IL3RA, CDC45, ACP5, CDK1, CD3D, ZCCHC10, CAV1, UQCC2, TMEM97, UCHL5, ATP6V1D, UBE2Q2, NUF2, H2AZ1, INAVA, DCTPP1, RUVBL1, PIK3R2, CALR, NCAPH2, SOX4, ELOVL1, LAPTM5, KIF23, TPX2, YIF1B, TXNDC12, ARF1, ALG3, SERF1B, AP1S1, NSUN5, BEX3, RPS11, TIMM9, METTL27, MRPL14, FASN, SNRPB, GBP2, MRPS17, BUB1B, IGBP1, NME1-NME2, SEMA3F, RASSF3, C19orf53, RFX5, CCT3, PFDN6, ZWINT, UBD, RPL5, CTSH, TLCD1, MMP11, NOPCHAP1, SPATS2, ZNF687, SPC24, NSMCE2, SOX12, MAN2B1, TROAP, HNRNPA1L3, COMMD4, IGF2BP2, AP1M2, SMYD2, VIRMA, RPS24, SMYD3, RFC3, BAG6, TGM3, BEX2, PXMP4, SELENOM, KPNA2, BCAS4, COX6A1, TK1, MRPL47, RAC3, SRP14, BANF1, LAGE3, NOTCH3, NHP2, MESP1, IRF6, CCL15, TPPP3, MMP9, NAA20, TAF9, DCTN2, FKBP1A, HNRNPA3, NSMCE1, CHAF1A, NREP, HLA-DRB1, CYP7A1, GNAZ, PRIM1, RGS5, SHC1, ERICH5, UQCR10, SUCO, DOLK, SLC29A1, NMB, SNRPF, E2F1, MGP, DUSP23, COL4A1, OIP5, BOLA2, APIP, IFI27L2, SCAMP3, KDELR3, ILF2, DNASE2, TMEM258, THOC7, RPS20, FKBPL, RAMACL, H3-3A, TMEM38B, AGBL5, TSPAN4, UXS1, CHEK1, FAM3B, XRCC6, ZNF544, CAPNS1, PIGU, CCHCR1, UGT1A6, FLVCR1, TMEM98, IRAK1, EMC2, MARCKS, HMGN4, BLVRA, RAD51, GNS, PHPT1, CLTA, FOLR2, PTRH2, EIF3K, SLC41A3, PTK2, NPM1, AURKA, ALDOA, DAPK2, PIR, CPSF3, PMVK, NRM, TGFBI, PDGFRB, GGH, NCSTN, ENPP2, COX20, OPTN, TREM2, UTP14A, ARSL, SACK1D, COP1, GDF15, PEA15, RFC4, PCLAF, CPVL, MRPL17, HAUS4, ZMAT5, SKA2, EHMT2, CCDC28B, CDKN2B, PSMD10, NAP1L1, COMMD5, UBA52, NDUFB6, BCL2L12, SEZ6L2, RPL41, KCTD17, HEXA, TUBA1C, VPS72, STMN1, GNPAT, MYL12B, COX7C, HEXB, VWF, SMIM11, GJA5, SCARA3, GTF2A2, C6orf47, TAP2, ENY2, ABHD12, PSMA6, RRP9, SNX8, CBR1, POLR1H, FOXM1, ROBO1, MAGED1, TIPRL, ARPC5, SULT1C2, SUMO2, BAMBI, DPP4, HCFC1R1, PLK1, COA3, HAUS1, PYCARD, LSM4, RAD51AP1, TMEM147, GMPS, PYCR2, C1orf198, RBP7, CD2BP2, DCAF13, PAPSS1, TNFRSF21, DNAJB11, RELB, RPS6, ITIH2, CCNA2, PSMD4, GBA1, PRC1, DPM3, C1orf54, CCNB2, APOC2, HIGD2A, RNF187, GRAMD1A, CD34, RPLP0, POLD1, PSMB4, ALMS1, PTMA, JCAD, NUDCD2, GPNMB, NDUFS6, CDKN2A, TM7SF2, MAD2L1, CSE1L, NT5DC2, ATRAID, TSPAN15, ARL2, IFT25, MORN2, EHD4, SLC39A1, LTAP1, GPKOW, SNRPD2, PRCC, PRIM2, EXOSC5, SLC50A1, PSMD2, SPINK1, HLA-DRB5, RPL7, PRR11, LGALS9, PSMB9, SERPINI1, CTSA, ESM1, FUCA2, DHX9, SLC44A3, BRMS1, BUB1, PLA2G4C, MAPK3, ATAD2, PPDPF, TBC1D16, SSR2, SNRPE, LMNB1, TARBP1, NUDT14, CENPN, LAMC1, ADCK2, PECAM1, CDH13, RPL29, TTC9, FTL, KIF20A, MYL6, ZNF775, TUBB, UQCC5, TPGS2, RPL37, SECTM1, PSMB3, UBE2C, FEN1, LSM7, SNX15, MKKS, FHIT, TSNAX, POLR2G, TM4SF4, ARV1, HIGD1B, HMGN1, PDZK1IP1, SLC39A3, APOBEC3B, RPS18, RBBP4, ZNF581, SAC3D1, THY1, DDX41, RPS14, COA6, TIMM10, SUPT4H1, RPN1, HLA-DMB, NFKBIE, ANKRD29, VAMP5, COL4A2, MAP2, AKIP1, H2BC12, MPC2, RPL22L1, CKB, TRAF2, C11orf98, ARPC1A, XTBD1, FOXRED2, TTC39A, PYGB, TATDN3, RGS10, ORMDL2, UBL7, RHOC, FAT1, PARPBP, DPCD, B3GNT3, CTNNBL1, AIMP2, RTL8A, B3GNT5, PSENEN, LCN2, TXNRD1, MAP1S, SAMD1, PIGT, ATP5MF, ACSL4, POLR2K, FAM222A, MDK, HLA-C, RRAGD, CLIC1, EPHX1, RNF181, GGCT, XRCC1, PLOD3, VPS28, VIM, GOLM1, RPLP1, C12orf75, NDUFA13, NSA2, IMPDH2, TUBA1A, TACC3, IFI35, LSM8, RNASE1, LYPD1, RPLP2, SACK1H, SMS, DTD1, THOC3, ARHGEF39, MAGOHB, TUBB2A, TMEM14A, EIF3H, SCD, LAMTOR2, COPS9, CDK4, PTGES3, RPS4X, PLVAP, CD63, S100A6, MANBAL, CGREF1, CKAP2, COX4I2, KIF2C, LGALS3BP, EIF2D, ACLY, TP53I3, TMEM101, SKA3, ITPKA, GM2A, TFPT, MCM4, CBX8, DLGAP5, FDPS, BICDL1, NOMO2, ARRDC2, C8orf33, CPQ, CLDN7, SNU13, ADIPOR1, HOMER3, CENPU, PDCL3, SUSD4, EFNA4, CORO1B, PEX11B, RAMP1, ATP6V0E1, CCDC80, CBX1, PSMB10, RBIS, H1-2, CXCL9, TOMM20, S100A13, NDUFA1, MEA1, HSPG2, GSTA4, TMEM9, TM4SF1, H2AX, DAP3, METTL13, IFI6, GRN, CENPF, ATP6V1E1, SPAG4, H2AZ2, JPT1, SLC38A6, TEAD2, HLA-DPA1, PDGFA, APOA2, KRT23, CHCHD6, S100P, ERGIC3, SHARPIN, ST14, ACTN4, CUEDC1, CUTA, CSNK2B, NDUFA2, SLC52A2, TRAIP, LAPTM4B, CCDC86, COCH, PAFAH1B3, SKA1, NDRG3, DBNDD1, CD36, CXCL10, DBP, COPA, SDC2, MRPL21, TNFRSF12A, CTSC, UQCC6, INHBB, OLA1, AP3B1, RACGAP1, UBE2S, SLC9D1, DBN1, HLA-F, CTSS, BRIX1, CLEC14A, ACSM1, TYMS, NDUFS8, AATF, CTNNA1, RALY, CCDC107, MANEAL, EEF1A2, H2AC19, SLC6A8, RBM34, SLAMF8, AFP, BTG3, TSPAN8, CRIP1, CANT1, COPS6, NOL7, MRPS21, SERPINH1, UBE2A, NHSL3, NENF, VRK1, DCDC2, TMSB10, DARS2, RTP4, TWF2, ATP6V0B, FANCD2, DLL4, TMCO1, RPL26L1, DIPK2B, TAX1BP3, OR2I1, BYSL, OLFM2, TSTD1, MTHFD1L, CHLSN, CSTF2, AURKB, AKR1C3, FANCI, RPL24, NDUFAF8, NACA, TBCE, NEU1, PKN1, RPL32, P3H4, GRK6, GINS1, PSME1, ITGB4, SMIM29, IFI27L1, G6PD, COL15A1, FAM241B, HJURP, RPS19, RPL30, EIF3CL, TMEM14B, CCDC167, SEC61G, NME1, KIF4A, NCOR2, PSMG3, RECQL4, DYNLRB1, TRIM31, POLA2, UCP2, RFXANK, STYXL1, CCDC34, CCL20, LAMA3, TPR, ATRN, SPATC1L, KIFAP3, NUSAP1, CTHRC1, LOXL2, HM13, RPL39L, HDAC11, ANAPC11, FABP4, RPL36, PIGC, PPT1, PRDX5, PAQR4, CRTAP, MAZ, PDCD2L, KNL1, CPD, SORT1, CD248, COX7B, PIK3IP1, STIP1, LAMA4, H4C14, IMMP2L, SCPEP1, MCM5, CYB5R1, KLHDC3, GABRD, ATP6V1F, FAM20B, RNF157, TBCC, FST, RBM3, UQCRH, NECAB3, SMARCA4, RPS16, CMSS1, ETV4, STAT1, TALDO1, MIF4GD, EIF3E, PLXND1, ALDH3A1, CSTB, PTP4A3, ASF1B, IFT52, ZIC2, C17orf58, DPP3, KNSTRN, RPL38, DEPTOR, MRPL15, TRIP13, ENAH, PHLDA2, NDUFA12, MELK, MUC13, DBNDD2, COXFA4L2, PPIH, FIBP, MAPRE1, ENSA, UBXN1, APOE, MCM7, IFI30, CETN2, LOXL4, LMCD1, TESC, S100A11, SOWAHA, NR2C2AP, WASHC5, ATP5MF-PTCD1, LAMTOR4, RABIF, NME2, ISG20, EMC3, CDC25C, PKM

Column: Table2.xlsx-Down-related_genes-List_of_genes_down-regulated_in_HCC_samples
Caption: Click here for additional data file
Genes (518): CPT1B, CSRNP1, WDR27, C11orf96, CCL19, THRSP, HSD11B1, STARD5, LENG8, GCKR, TAF1C, CXCL12, DUSP1, SORL1, LRG1, ZNF160, ENGASE, GOLGA8B, PCK1, CRP, CXCL14, EVL, ACAD11, GLYAT, COLEC10, PDGFRA, ABLIM3, NPY1R, ANK3, SYT7, NPIPB3, GCGR, IL33R, MT-ND5, MAT1A, GADD45B, RDH16, NRG1, CXCL2, FPR1, CES3, GRAMD1C, BCL6, ADAMTS1, HSD17B13, C7, NAMPT, CBFA2T3, EPOR, MUC6, PLAC8, MT-CO2, DBH, NGFR, RSPO3, SLC28A1, PBLD, TRPV4, GDF2, VEGFA, ETFDH, AMN, HOOK2, KMO, GBA3, ANXA10, SLC25A18, TPRG1, MT-ND1, AGXT2, CHRD, EPHX2, SLC11A1, N4BP2L1, OIT3, TRIM66, FAM229A, CYP3A5, DEFA3, UBAP1L, ACSL1, GSTZ1, MT1G, VNN1, AZGP1, KRT13, CYP2A6, AADAT, ORM2, LRCOL1, MFSD2A, BGN, CCL14, CYP2A7, SULT1E1, DNAJC12, SLAIN1, KRTCAP3, FAM163B, MT-ND3, SERPINE1, ACADL, SAA2, APOF, CYP21A2, BBOX1, CYP8B1, CHRNA4, MATCAP1, NEIL1, EGR1, MFAP4, CLEC4G, FXYD1, ADAMTS13, ACOT12, PTPRS, TGM2, BMPER, TBX15, EFHD1, ORM1, PRELP, ADAMTSL2, HBB, INS-IGF2, DNASE1L3, CDHR2, GPD1, ADH4, SLC25A47, PZP, RCAN1, IGF2, NR4A1, FNBP4, SLC22A1, SLC10A1, YJEFN3, GBP7, CYP2D7, CCL23, NAT2, HAND2, LY6E, PABPC1L, GSTM1, CNTN3, PRSS53, SEC31B, MZF1, S100A12, DPT, PRSS2, PLIN1, LPA, PNISR, MT-CYB, HAO2, TNS2, BCL3, CCL21, C8A, PTGIS, ASPG, ECM1, SERPINA3, MT1F, PILRB, CYP4A22, MT-ATP6, SAMD5, SATB1, CYP2B6, STAB2, PNPLA7, DEFA1, MT-ND2, SAA4, ARHGAP10, FYB2, PLIN5, PRSS1, EXOC3L4, EBF4, PAMR1, PGA3, MT1A, RIC3, PLA2G4B, MUC3A, PODN, DNHD1, PLXNB1, BCO2, CLEC1B, ACSM3, UNC13D, MT2A, CYP2C19, SAA2-SAA4, SKAP1, LY6G5B, CCNL2, MYO18A, HGFAC, ATOH8, AMDHD1, CYP2C8, KDM8, PRSS8, RETREG1, GSTT2B, MARCO, MYO7A, GYS2, PTH1R, TMEM25, SLCO1B3, ANGPTL6, ALKAL2, LSMEM1, HAL, CENATAC, PLA2G2A, VXN, CPEB3, RIPOR3, FANCC, MT-ND4, CPED1, CAMK2B, PEMT, AKR1D1, MT1E, STEAP4, GNAO1, ZFP36, CFP, CD1D, LHX2, GABBR1, ATF3, PPP1R3C, C1R, OLFML3, HPX, ARMH1, HBA2, PALM3, B3GAT1, LIFR, ESR1, DCN, SHFL, SFRP5, ARK2C, LPIN3, GASK1A, MYOM2, NPC1L1, IGFBP3, IDO2, HHIP, NFKBIZ, CACNB2, SRRM2, ABCC9, PGGHG, KBTBD11, MME, PLIN4, FGL1, HGF, SLC3A1, MTHFD2L, OGDHL, MRC1, XAF1, SLC39A5, IGF1, APOA4, NTF3, OAT, CDA, TAT, MAPK8IP3, CLDN2, FAM13A, SYT9, NBPF8, ABCA8, GSTM2, SLC25A27, CIDEB, DES, MT1H, GREM2, APOA5, FOS, ACADS, SRD5A2, CLASRP, MST1, COLEC11, SPART, C1QTNF1, PAN2, HEPN1, ECHDC2, HOGA1, PLGLB1, CCBE1, ADCY1, CD5L, CYP1A1, CYP2C9, MAMDC4, AGAP4, SLC13A5, VIPR1, CLEC4M, LIPG, CCNL1, ALDH8A1, COL27A1, TTC36, PHYHD1, JCHAIN, DPH1, C9, ACCS, AKR7L, ABCA9, AFM, S100A8, IGFALS, ACACB, MFAP3L, CACNA1H, G0S2, BCHE, ZC3H13, UROC1, NDRG2, DDX3Y, ALPL, ENO3, SAA1, AQP3, FAM151A, FHIP2B, CLTRN, ADRA1A, MPPED1, RSRP1, TMEM45A, ID1, ADRA2B, REC8, CAPN3, CLDN10, CHST4, SLC39A14, ACSM5, CITED2, AKAP17A, DTX4, SDS, BHMT, PPP1R3B, UGT2B17, ADGRG7, INMT, GLS2, AVPR1A, SRSF11, USP9Y, ACADVL, TENM1, IL4R, HP, FCN3, GLYATL1, SLC17A9, NEU4, KAZN, CFHR3, DHODH, TDO2, TRPM8, NR1I2, EPO, MT-ATP8, NPIPB4, ERRFI1, CYP39A1, HAMP, ADGRA3, DTX1, FAM180A, IL1RAP, C6, TMEM82, IFITM10, TCIM, IP6K3, PLCH2, FBP1, CCDC196, CYP4A11, LCN12, MLXIPL, SLC6A13, CYP1A2, MT-ND4L, PGA4, AUTS2, FCGR2B, MCC, ATF5, LILRB5, SMIM24, GSDMB, ADAMTS2, DEFA1B, CCDC198, FOSB, KCNN2, NNMT, SLC7A2, CNTFR, IGSF9, ASPDH, AGER, GOLGA8N, AGAP6, CDK11A, HBA1, CBS, MOGAT2, GHR, MT1M, CES4A, SULT1A4, SOCS3, AGAP5, S100A9, RNF152, KCNK5, CLRN3, FCN2, CRHBP, AASS, FGB, RND3, SRPX, LCAT, WDR72, RASD1, SPRR3, PLSCR4, NPIPB5, FITM1, GPM6A, CCN1, CYP3A43, MBL2, TUBE1, AKR1C8, PROZ, FNDC4, GCH1, DIRAS3, CYP26A1, TPPP2, LYVE1, HAPLN4, SLC25A37, MAN1C1, C14orf180, PHYKPL, F9, CYP2E1, SIK1, DOCK5, GGT5, TMEM184A, TSLP, COX6A2, ADAT2, HK3, GNMT, LTB4R, CYP3A4, CSF3R, PLGLB2, AGAP9, ACAP3, FAM193B, ADH1B, CSAD, CNDP1, OXT, ARGLU1, PNN, RASGEF1B, SULT1B1, RUFY3, STEAP3, KCND3, ADRA1B, SPTBN2, HPGD, SEC14L4, MT1X, TNFSF14, NKTR
